Gene lists read by software from the paper's tables and supplementary files (Rummagene). Names were converted to human gene symbols, whatever the organism studied; row order is not kept.

Genes (9): SULT2A1 GC ZPR1 PDE3B HAL PADI1 CYP2R1 SMARCA4 NADSYN1
Column: ijms-23-14256.nxml--Gene
Caption: Family 1 and 2. The selected variants and their corresponding genes are listed in **Table 1**  Genes and variants associated with a VD deficiency. Information on the genes to which these variants belong, the risk allele of each SNP, location in the genome (chromosome: chr) for the hg38 coordinates, and the p-value (existing degree of significance between that variant and the disease). Study accession numbers obtained from the GWAS catalog. Population: European (GCST000697, GCST90020244), Asian (GCST90101732)PADI1FLG-AS1SMCP, LCE6AUGT1A9, UGT1A5, UGT1A10, UGT1A7, UGT1A8, UGT1A6UGT2B11, UGT2B7GCLINC00536CYP2R1NADSYN1ZPR1HALLIPC, ALDH1A2SMARCA4SULT2A1BCAS1, CYP24A1PDE3BCALCB, CYP2R1

Paper: PMC9699081
